Gene lists read by software from the paper's tables and supplementary files (Rummagene). Names were converted to human gene symbols, whatever the organism studied; row order is not kept.

Genes (28): ACVR2B, ACVR1, SMAD3, SMAD4, GDF3, GDF9, TGFBR2, SMAD9, AMHR2, BMPR2, TGFB3, SMAD1, TGFB1, GDF1, GDF5, AMH, GDF6, ACVR2A, ACVRL1, BMP2, BMP6, NODAL, BMP15, BMP10, TGFBR1, INHA, BMPR1B, TGFB2
Column: v1.xml-Table_2-Mutant_gene

Paper: PMC10772989
